Gene lists read by software from the paper's tables and supplementary files (Rummagene). Names were converted to human gene symbols, whatever the organism studied; row order is not kept.

Genes (9): C7, DIO2, C5, C4A, C3, C6, NDUFA2, CD80, C2
Column: fpsyg-16-1679823.nxml-Table_3-Items_1

Paper: PMC12834769
